Source: Rummagene, which extracts columns of genes from supplementary tables. Genes are given as human symbols even where the study used another organism, and not in the table's order.

Genes (30): ANXA8, APH1A, APOA1, ATP7A, ATRNL1, CA2, CST3, CTSK, ESD, FAM3D, FLOT1, GLB1, GPX4, HSPA2, KNG1, LRP1, MAN2A2, PALM, PTGS1, RHOB, SLC16A3, SLC44A1, SRD5A1, SUN2, TGFB2, TGM1, TSPAN8, VIM, WASF2, ZDHHC21
Column: DataSheet1.docx-0-EV_Cargo_Factor_1

Paper: PMC12329223
